Gene lists read by software from the paper's tables and supplementary files (Rummagene). Names were converted to human gene symbols, whatever the organism studied; row order is not kept.

Genes (7): ARSA, CSF1R, CTSA, GFAP, LARS2, NOTCH3, PLP1
Column: 12987_2022_Article_316.nxml--Gene_involved
Caption: therefore the main MRI characteristics, clinical phenotype, and pathological hallmarks are summarized in Table **1**  Characteristics of leukodystrophiesPLP1ARSALARS2GFAPTREX1, RNASEH2A, RNASEH2B, RNASEH2C, SAMHD1, ADAR1 or IFIH1/MDAMLC1 or GLIALCAMCSF1RNOTCH3CTSA

Paper: PMC8887016
